Paper: PMC8385538
Gene lists read by software from the paper's tables and supplementary files (Rummagene). Names were converted to human gene symbols, whatever the organism studied; row order is not kept.

Column: Table_2.csv--Unnamed_5
Caption: DEGs were identified by running the “FindAllMarkers” function using ROC test (Figure **2**)  Click here for additional data file
Genes (164): ACE, ADAM10, ALCAM, ALK, ANPEP, ATP1B3, BSG, BST1, BST2, CCR4, CCR7, CD101, CD109, CD14, CD151, CD163, CD164, CD180, CD19, CD2, CD200, CD22, CD226, CD24, CD244, CD27, CD274, CD276, CD28, CD302, CD320, CD33, CD34, CD36, CD37, CD38, CD4, CD40, CD44, CD47, CD48, CD5, CD53, CD6, CD63, CD69, CD72, CD74, CD80, CD82, CD84, CD86, CD93, CD96, CDCP1, CDH1, CDH2, CDH5, CR2, CSF1R, CSF2RA, CTLA4, CXCR5, DPP4, ENPEP, ENPP3, ENTPD1, ERBB2, F11R, F3, FAS, FCER2, FCGR1A, FGFR1, FGFR2, FGFR3, FZD9, GGT1, GP5, GP9, ICAM1, ICAM2, ICOSLG, IGF1R, IGF2R, IGSF8, IL12RB1, IL17RA, IL18R1, IL1R2, IL2RG, IL3RA, IL4R, IL6R, IL6ST, IL7R, INSR, ITGA1, ITGA5, ITGA6, ITGAE, ITGAV, ITGB1, ITGB2, ITGB3, ITGB4, JAG1, JAM2, KDR, KIT, L1CAM, LAG3, LAIR1, LAMP1, LAMP2, LIFR, LRP1, LY9, MCAM, MELTF, MME, MRC1, MRC2, MSR1, MUC1, NCAM1, NECTIN1, NECTIN2, NECTIN3, NRP1, NT5E, PDCD1, PDCD1LG2, PECAM1, PLAUR, PLXNC1, PRNP, PROM1, PTGFRN, PTPRC, PTPRJ, RHAG, SELL, SEMA4D, SEMA7A, SIGLEC1, SLAMF1, SLC44A1, TFRC, THBD, THY1, TLR1, TLR2, TLR4, TLR6, TLR8, TNFRSF10B, TNFRSF4, TNFRSF8, TNFRSF9, TNFSF11, TNFSF8, TSPAN7, VCAM1
